Paper: PMC5025074
Source: Rummagene, which extracts columns of genes from supplementary tables. Genes are given as human symbols even where the study used another organism, and not in the table's order.

Column: pone.0160719.s003.xlsx-SISP_Highest_INT_Spots_for_clus-Unnamed_1
Caption: of onion digest vs. saline digest are provided are provided in S1, S2 and **S3**  Pig_Intest_WOd_YOd_affected_genes.Effects of digested onion extracts on mRNA expression in the pig SISP model. A heatmap of these data is given in Fig 1C.(XLSX)  Click here for additional data file
Genes (513): ANGEL1, MARCHF6, SYCE2, TMEM41B, ZSCAN22, SRPK3, ANKRD34C, SERPINF1, ASPHD2, MTMR11, RHOV, FAM117B, TMEM169, ABHD5, TMEM154, NASP, MBNL1, GHRL, CAT, ITIH4, MLC1, CLU, STK26, NUF2, CCR7, CA2, GUCY1B1, ETNK2, VPS33A, BTC, CD180, ANO6, STAP1, PGRMC2, EREG, WDR76, SCARB1, PRKG1, TMEM258, BBOX1, EPHX1, FOLH1, SRP72, KNL1, DPF1, TRPV2, RBMX2, CHD8, TBCCD1, MICAL3, FILIP1L, ZNF548, DNAH1, GMPR, CCDC122, ACKR1, E2F3, SPTA1, TACC3, DEPDC1B, CYFIP2, NTNG2, SCG5, SSBP2, HOMER2, CENPA, IFITM1, CCR10, TRAK2, ADIPOQ, SDS, FAS, ASAP2, HTR3A, PARP11, WBP11, LBP, DDN, EPHX2, PCK1, TNFRSF4, RAB3D, ADCY5, CABYR, SLC35F3, GPSM3, TNFRSF1B, SLC22A13, IQSEC2, GDF15, PINK1, CHEK2, PMAIP1, WSCD1, MKKS, GHR, PRDM1, RPS27, SMAD5, PRXL2B, ZC2HC1A, OSBP2, PAPSS2, LGI3, PRKCB, E2F8, APOL3, GSTCD, DHRS4, PLEKHG4B, TLL2, SOX18, MPC2, ZBBX, DLGAP5, CC2D2A, UBE2T, MIS18A, MMP12, TLK2, CHIA, NDST1, TNNC2, MTMR8, PRKCE, TRIM14, NDUFAB1, MYLK2, CCER1, RLBP1, PPP2R5B, CD3G, CYP27A1, CCNB1, CBR1, CENPE, MAT1A, PDX1, MYH7B, FBXW10B, NRIP3, NEFM, CCL8, AGT, TET1, PTGR1, HAMP, CCL20, HEBP1, SCAMP3, S100A9, ATP1A2, SSX2IP, PHYH, PRICKLE2, NT5E, HERC5, REEP3, PRC1, ARL14, ADAMTS15, ZFYVE28, PLEKHA4, CACNG1, CHAC1, MGP, AQP2, MFSD12, CYP1A1, PBK, PTK7, LOX, ARHGAP30, BLTP3A, FABP6, ITLN2, SLC4A7, TSC22D1, SLC2A6, SOCS2, SLC16A1, NUBPL, KCNE1, RND2, NPW, SNX18, CA11, LIPM, IFNG, SLPI, SLC18A2, MMP25, MOBP, REG3G, CACNB4, GATA4, AKR1C1, CYP39A1, ACAA2, SOCS1, COL17A1, APOM, MEFV, MECR, KANK4, TMEM65, TNRC18, CDK20, NT5DC1, PAX7, TRPA1, SLC25A23, G6PC1, DUSP7, CDHR4, KIFC1, CPO, ANXA4, DGAT2, SAMD14, KLB, HSPA1L, F13A1, ADAM28, MT1A, CA13, APOA2, IL34, RIGI, CD274, PPT2, ARL4A, AKR1C8, CISH, SLC26A3, WNT9A, PPP1R13L, FAIM2, ANGPTL4, CHODL, KSR1, ZNF462, FABP3, DMP1, GRK4, CLDN5, DEPDC1, ARIH2, CDH23, RNF39, KIF3A, PIP4K2A, DAAM2, CHKA, UCHL1, CD83, USF1, UNC5CL, FASN, BCO1, IFNL1, ATP2C2, CA3, RAB3A, LONRF3, DOK3, CPXM2, NLRC5, KLRK1, SLC25A28, MAPK12, SLITRK4, PLTP, FA2H, KCNAB2, FOS, SGCA, DSC2, CHRM1, PLEKHG3, IL17F, CPNE8, KLF10, CD52, AREG, SCD5, SLC11A1, DPEP1, VPREB3, SPSB2, CNN1, PLEC, DTNA, SQLE, ETS1, GUCY1A1, NFATC4, CA4, GZMA, HEATR5A, RASGEF1A, VWA7, SLC10A7, ATAD5, SMAD9, TMEM63A, FAM221B, ITGAL, HS3ST5, KLF9, ANGPT4, SPDL1, WFS1, RYR2, SLC25A37, SLC1A1, CNN2, ATP2A1, XPNPEP2, ITSN1, TMEM8B, VTCN1, RRAD, SHISA2, MFGE8, SFTPA1, SLC39A14, FYN, NEK2, SCT, SHMT2, POPDC1, SURF4, PYCR1, TANGO2, FAXDC2, FRZB, FAM171A2, NRXN1, OLR1, CYP7B1, PSAT1, TBC1D9B, ADM, SLC5A5, WNT11, CCL19, NDC80, MMP9, NCDN, TCTN3, RBMS2, RC3H1, FGD1, SACK1E, NQO1, HSD3B1, TANGO6, DUSP8, GOLGA7B, IDO2, SFN, FBXL16, HOXD4, SYNJ2BP, LEF1, ESRP2, SLC46A1, HHEX, TBX21, CLPS, ZBP1, LPL, CORO1A, CCNF, CXCL11, ARPP21, CEBPE, ST8SIA1, OGG1, TIMP1, TRPV6, ONECUT2, MLYCD, ITIH2, RIPOR2, TM4SF1, EPHA2, FOXO4, ENTREP3, MGAT3, DIO1, XYLT1, B4GALT4, MEAK7, L3MBTL2, DTX1, GASK1B, SLC2A8, OCSTAMP, NKAIN2, PDZK1IP1, PLA2G3, HPCA, NRG1, ATP8B4, LOXL1, GCLC, TAFA3, PLK1, IRS1, SIM1, LTB, RBM14, MLN, P2RY2, CYTL1, POLR3H, SELENBP1, EEF1A2, RNF207, CD2, IMPG2, CD247, ITIH1, KLF15, MSN, TGM1, FST, CHRD, SEC14L2, CIBAR1, SDHAF3, NT5DC4, INPP1, CCNB2, HMGB2, NOS2, NKX2-8, MEF2B, PDK4, TRNP1, ANKRD26, SEC31B, AKAP5, KIAA1586, GCC2, ITGA4, PPP1R3C, FLVCR2, TSPAN1, PELI1, SH2D5, MEIS1, SH3BGRL2, KMT2A, GLS2, PNP, MX2, ACADSB, FMO1, APOD, TCF19, CCL2, CA12, SPAG5, SERPINA6, NIPSNAP1, ARHGAP29, MVP, CBX7, ACSL1, IDNK, DES, LRRK2, CCDC125, ZNF569, FSIP1, F12, CCDC77, BTG2, WFDC5, BCL2A1, UCP3, TGM5, TPX2, RPL38, PTGDR2, TAF1D, TRMT10A, CYP1A2, CYSLTR2, NEDD4, UGDH, ASS1, SLC2A5, DNAJC13, INSIG1, HSPA1A, ADAM11, SIT1, IFIT2, OSR2, FAM124A, PIGZ, CLDN23, PHLDA2, SLC22A5, CSGALNACT2, TMEM72, MMP3, TTN, HYAL3

Column: pone.0160719.s001.xlsx-Caco2_YOdig_WOdig_SALdig__for_C-Unnamed_1
Caption: (in 2log values of onion digest vs. saline digest) are provided are provided in **S1**  Caco2_WOd_YOd_affected_genes.Effects of digested onion extracts on mRNA expression in human Caco-2 cells. A heatmap of these data is given in Fig 1A.(XLSX)  Click here for additional data file
Genes (404): EFNA1, TOE1, MTMR4, RAP2A, ZNF239, MT1X, C17orf75, TFE3, GPRC5B, TRIB1, GPR157, IFI6, SLC6A20, BKGD, PRR11, C2CD3, TXNRD1, RRS1, ZC3H6, RAB5IF, RHOB, IRAK2, CYP2C9, WDR48, GREM1, HERC6, BCKDHA, SORBS2, ACSM2A, SLC61A1, SERPINE1, CLIP2, GPRIN1, EFNA2, JPH2, TDO2, CENPC, RHBDF1, SDCBP, DRAM1, GLYAT, SLC31A2, FKBP4, AKR1C2, FADS3, PLXNA3, LGI4, SRXN1, HSPA1B, LRWD1, HNF4G, CRABP2, OARD1, SEMA7A, YPEL2, ACHE, SLC17A1, ASPM, ETFRF1, MEIS2, ANKRD10, TECRL, MT1E, NMNAT2, FMO4, KCTD21, ABCC5, TIGD2, ZNF593, DAO, CENPF, ARL4C, CMTM3, SUSD6, CDC25C, FAM89B, TGFB1, TMEM207, NR1I3, PRSS16, MGAM, SERPINE2, NUMBL, RASD1, GLIPR1, POP1, NRIP3, CACNB3, AFAP1, NCAPD2, SLC29A3, SLC48A1, TIGAR, SMPD3, CLCF1, CCDC92, KIAA0513, INPP1, EHD4, ATAD2, TUBB6, ALDH3B1, SERTAD1, GPSM1, PAQR3, PDLIM7, MARS2, RAB31, LGALS16, RARB, DEPTOR, SHFL, TNFSF10, SERPINB9, PLAUR, MXI1, CCNG2, SMOX, EFNB2, MT2A, PTH1R, GPCPD1, FBXL20, CCL15, LIPG, PITPNM1, ZG16, IFIT3, HMOX1, SLC19A3, MAP3K14, TBX20, FZD4, BAAT, BRIP1, ZNF552, SLC17A4, UGT1A1, KYAT1, RAB30, DHRS3, FGFR1, ARHGAP26, FFAR4, ST6GAL1, MEAK7, INPP4B, HMGB2, H2AC4, SLC35E4, PLAC8, SLC5A12, PEA15, FOSL1, CLDN4, HMGCL, ARRDC4, KIF1A, KLF16, FSCN1, CREB3L3, FBP1, LGR5, EPHX2, ITGA2, TPBG, TMEM151A, SSUH2, UCHL1, NUGGC, KCTD11, IFITM1, GLCE, ARHGEF9, DAGLA, LARP6, ZBED8, TNFRSF21, HINT3, PTPRS, HNF1B, AAK1, HSPB1, H3C12, TESK1, ZBTB7A, RGS19, HSPB8, PBLD, PSTPIP2, MICB, ATP8B2, SPSB1, PTGR1, ASPA, RAPGEF5, SERPINB8, MMP1, GRB7, ZNF354A, IER3, UGT1A6, SFN, MOB4, NTAN1, RNMT, KIF3C, EMC2, HSPA6, UBASH3B, ZNF774, C4BPB, MYADM, GCLC, TIGD1, PPP1R3E, FLNA, CPT1A, UGDH, MAT2A, LEAP2, TNFRSF11B, PLPP2, H3C7, MAD2L1, TRIM16, LRRC8A, FAHD2B, OSGIN1, MT1H, MPP3, ANKRD37, KIF3A, MAP3K13, H2AC12, PLPPR2, JUND, PAQR5, AKR1C1, PLIN2, HSD17B7, H2BC21, GNA13, ARL14, CHRM4, CREB5, PTCD1, MFSD2A, NDRG4, PAAF1, DKK1, MAP4K2, CNP, SERTAD2, CCNYL1, CREBRF, COQ8A, DDB2, INSIG1, HK2, ZDHHC18, STXBP1, TMEM140, KLHL24, AMOTL2, GJC1, ZYX, KLHDC8B, TM4SF1, THBS1, LDLR, ADH4, AFG1L, MTCL2, SLC30A2, AKR1D1, DAPK1, GCLM, G6PC1, DBP, FGD3, SLC6A4, ITIH2, PNPLA3, ADAP2, RAB15, STK10, SLC41A1, SMIM8, PFKFB4, TTPAL, RNF25, GNAZ, SYNGR3, GPX2, CAVIN1, FAM53C, ACOX2, RSRP1, GCNT3, SLC39A2, NPAS2, ACADSB, NQO1, TMT1A, STARD4, WWC2, ADGRL1, FBXO30, PLK3, HOXC6, GPR75, RFC4, CRELD1, HERC3, ANKRA2, FGFRL1, CDH24, SPEN, IRF3, CDR2L, G6PD, HBP1, PCSK9, PLAG1, EIF5A2, PIP5K1B, SLC5A9, HSPA1A, ACTMAP, EPSTI1, SLC4A3, BTN3A1, HKDC1, HOXA3, PHLPP2, DISP1, ANXA1, SLC16A3, MCM5, IL4R, NOP2, MAOB, STX2, SLC12A6, SQSTM1, VSIG10L, MLLT11, PDGFC, CST1, KLC4, RPS6KC1, FAXDC2, ST3GAL2, SYT1, KRT20, EID3, NPTX1, NAT8, ZNF608, LIG4, HSPA2, SLC27A4, SIGLEC6, B4GALNT1, RBKS, SH2B3, SPC24, CLDN3, TTL, COX14, KLF4, CDC14A, TBX3, ORAI2, CTNS, ZDHHC14, RPL10, MAPRE3, FAM221A, PHLDA2, BET1, PIP4K2A, SLC9A2, KEAP1, SLC7A11, CCL28, GLYCTK, GLA, CDC45, SGCB, TCP11L2, SCAPER, SH3PXD2B, MT1G, NXPE3, KCTD17, JMY, EDN1, NCOA5, KCNK6, RWDD2A, HILPDA, C6orf141

Column: pone.0160719.s004.xlsx-Caco2_429g_linked_to_rat_339g_f-Unnamed_1
Caption: rat intestine slices were added. The expression data of these genes are provided in **S4 Table**  Caco2_429 genes_linked_to 339 genes in the rat_Hierarchically clustered.Comparison of the effects of digested onion extracts on mRNA expression between Caco-2 cells in vitro and rat small intestine slices ex vivo. A heatmap of these data is given in Fig 2.(XLSX)  Click here for additional data file
Genes (336): NRIP3, LIG4, HBP1, LRRC8A, NDRG4, FKBP4, TDO2, KIF3A, ETFRF1, INSIG1, CPT1A, ST3GAL2, FGFR1, HMGB2, RRS1, STARD4, ANKRD37, SGCB, ST6GAL1, MXI1, EHD4, CDR2L, DHRS3, SLC31A2, CREB3L3, NXPE3, GLCE, FFAR4, THBS1, NPAS2, GREM1, ABCC5, AAK1, FLNA, HSPA1B, NR1I3, CREBRF, SEMA7A, SCAPER, SH2B3, LEAP2, NPTX1, G6PD, MYADM, KLF4, FADS3, HSD17B7, STX2, TOE1, ARHGEF9, SLC17A4, KLHL24, TNFRSF21, KYAT1, NCAPD2, PSTPIP2, RARB, ORAI2, GPRC5B, COQ8A, CCL28, CLIP2, GLYAT, FGD3, HSPB8, PRR11, VSIG10L, PEA15, AMOTL2, KEAP1, SLC9A2, SLC39A2, PLXNA3, AKR1C1, RHOB, GLA, HILPDA, SLC61A1, MICB, SRXN1, H2AC12, FAM221A, HMOX1, PLAUR, INPP1, INPP4B, G6PC1, MFSD2A, GNA13, RASD1, SLC4A3, KCTD17, SYNGR3, FBXO30, PITPNM1, SLC16A3, AFAP1, STK10, HERC6, ANKRA2, ACOX2, TPBG, BAAT, RAB15, MAD2L1, FZD4, RAPGEF5, CTNS, KCTD11, CLCF1, RBKS, SLC19A3, SLC30A2, ADGRL1, RGS19, EDN1, H2BC21, PDGFC, ACADSB, RPS6KC1, TMEM140, PIP5K1B, FAM53C, TBX20, PLPPR2, EID3, PLPP2, DAO, CRELD1, COX14, SQSTM1, ATP8B2, CREB5, TUBB6, UBASH3B, EFNB2, SERTAD2, PRSS16, TECRL, PHLPP2, UGDH, ARRDC4, RWDD2A, MTMR4, LARP6, PTPRS, ADAP2, GLIPR1, PAQR5, GCNT3, CMTM3, LDLR, TNFSF10, EMC2, ZC3H6, UGT1A1, RFC4, EIF5A2, MAPRE3, MLLT11, POP1, DAPK1, PPP1R3E, PTCD1, KIF3C, OSGIN1, DISP1, CENPF, SMIM8, TCP11L2, NOP2, CACNB3, RAP2A, ZDHHC14, HOXC6, HMGCL, WDR48, TBX3, MMP1, RPL10, SMPD3, SLC6A20, SSUH2, TGFB1, DAGLA, CDC14A, KLF16, GPRIN1, TXNRD1, PLAC8, GCLM, CDC45, SLC12A6, MCM5, IER3, RAB31, C2CD3, MPP3, ITGA2, MAT2A, NQO1, TRIM16, HOXA3, SERPINB9, FBP1, GPSM1, SERPINE2, CNP, CCNG2, SLC17A1, FGFRL1, GPR157, PNPLA3, CLDN3, EPHX2, TRIB1, PLAG1, BET1, DDB2, AKR1D1, KRT20, SDCBP, JPH2, NAT8, BCKDHA, CDH24, PLK3, CLDN4, SYT1, EFNA2, SLC29A3, RNMT, SORBS2, PAQR3, SLC27A4, NMNAT2, ACSM2A, HNF4G, MAP3K13, GPX2, PIP4K2A, NUGGC, IRAK2, SLC35E4, PHLDA2, SERPINE1, ADH4, ZG16, ANXA1, TMEM207, TESK1, AKR1C2, FAM89B, STXBP1, SLC6A4, HSPA2, ACHE, MAP3K14, BRIP1, ZDHHC18, GNAZ, DEPTOR, WWC2, MAP4K2, RNF25, CDC25C, PCSK9, KLC4, GCLC, HERC3, HK2, IFITM1, ZBTB7A, C4BPB, CCDC92, B4GALNT1, SLC5A12, SPSB1, KCTD21, NCOA5, TFE3, TNFRSF11B, CHRM4, TM4SF1, ARHGAP26, IFIT3, PTGR1, FOSL1, JUND, ALDH3B1, FBXL20, ASPM, ATAD2, LIPG, ZYX, TMT1A, LGI4, TTPAL, IRF3, LGR5, UCHL1, HINT3, CAVIN1, GRB7, SERTAD1, KIF1A, PDLIM7, RHBDF1, DBP, FMO4, ASPA, TTL, NUMBL, MOB4, HSPB1, GPCPD1, SLC48A1, RAB30, MGAM, PLIN2, CCNYL1, KLHDC8B, EFNA1, EPSTI1, PFKFB4, MAOB, ANKRD10, SERPINB8, MTCL2, HNF1B, MEIS2, PTH1R, AFG1L, UGT1A6, SLC7A11, GPR75
